Paper: PMC4523475
Source: Rummagene, which extracts columns of genes from supplementary tables. Genes are given as human symbols even where the study used another organism, and not in the table's order.

Column: v1.xml-Table_1-Gene
Genes (7): BGLAP, CDKN2A, COL1A1, GAPDH, RUNX2, SIRT1, SPP1
